Paper: PMC4387713 (part 1 of 4)
Source: Rummagene, which extracts columns of genes from supplementary tables. Genes are given as human symbols even where the study used another organism, and not in the table's order.

Column: supp_gad.255984.114_Table_S3.xlsx-S3A-Down_Dpy30_KD-Unnamed_1
Caption: Supplemental Material
Genes (429): ABCA7, ABCD1, ABHD12B, ACOX1, ACTA1, ACTC1, ACVR1, ADM, AGPAT5, ALDH1A3, ALDH3A2, AMT, ANKRD24, ANKRD35, ANOS1, AP1M2, APOC1, APOE, APRT, ARHGEF16, ARHGEF35, ARMCX1, ARPC2, ASS1, ATP5MC1, ATP6V0E1, BEX1, BEX5, BMP2, BMPR1A, BOLA2, BRWD3, CALCR, CASP3, CAV1, CAVIN3, CBR3, CBS, CCDC81, CCKBR, CCL2, CCN1, CCN2, CD24, CD40, CD74, CDH1, CDH3, CDR2, CER1, CHST4, CHST9, CKMT1A, CLDN10, CLDN7, CLIC6, CMBL, COBL, COCH, COL7A1, COMTD1, CRB3, CRIP1, CTSC, CUZD1, CXCR4, CYP26A1, CYP2S1, CYP4F22, CYP51A1, DBNDD2, DCAF4, DCTPP1, DCUN1D5, DDX19B, DDX21, DECR1, DENND2B, DHRS2, DHX33, DIAPH2, DKK1, DKK4, DMKN, DMRTA1, DNAJB6, DNAJC7, DNMT3B, DPY30, DRD4, DTX3, DYNC1H1, EEF1A2, EMG1, EML2, EOMES, EPCAM, ERBB3, ERRFI1, ETS1, ETS2, EXO5, F11R, FABP5, FAM117B, FAM174B, FAM20A, FBXO2, FGD5, FGF17, FGF2, FGF8, FGFR4, FGFRL1, FKBP4, FOXA3, FOXO1, FOXQ1, FREM1, FTSJ1, FUCA2, FZD5, GABRB3, GALR2, GART, GBGT1, GCHFR, GCLM, GDF3, GLDC, GLIPR1L1, GNG3, GPATCH4, GPC4, GPX2, GRB14, GRB7, GSC, GSTM1, H2AJ, H4C12, HAS2, HERC5, HESX1, HEY2, HEYL, HFE, HIGD1A, HLA-A, HLA-B, HLA-DMA, HLA-DOA, HLA-G, HLTF, HM13, HMGB3, HMOX1, HNRNPF, HSD11B2, HYLS1, ICAM3, ID1, IDO1, IER3, IRAK1, IRF7, ISG15, ISOC2, ITGB5, ITLN2, ITPR3, JADE3, KCNF1, KCNK1, KCNK6, KCNS1, KCTD14, KDM6A, KIT, KRTCAP3, L1TD1, LARP1B, LBH, LDHA, LEFTY1, LEFTY2, LHX1, LITAF, LMCD1, LRATD2, LYAR, MAK16, MAL2, MAMDC2, MANEA, MAP2K3, MAP7, MAPK13, MARVELD2, MARVELD3, MATK, MCM2, MDN1, MED14, MEGF10, MICB, MID1, MID1IP1, MIXL1, MMP9, MOBP, MOCOS, MRS2, MT1E, MTHFD1, MUTYH, MYC, MYLIP, NANOG, NBL1, NEFH, NFE2L3, NFKBIA, NIBAN1, NLRP12, NMB, NMRK2, NOCT, NODAL, NOP16, NOX4, NPAS1, NPTX1, NPTX2, NPW, NRN1L, NSG1, NSUN7, NT5C, NUDT15, OCIAD2, OTUD6B, OTX2, OVOL2, P2RX2, P4HTM, PABPC1L, PCK2, PCNX2, PCSK1N, PCSK9, PDLIM1, PDZD4, PHC1, PHLDA1, PIEZO1, PIF1, PIGW, PITPNC1, PKMYT1, PLAAT3, PLPP1, PLPP2, PLS3, PMAIP1, PMEPA1, PNO1, POLB, POLG2, POLR3G, POU5F1, POU5F1B, PPCS, PPM1B, PPP1R16B, PPP2R2B, PPP2R2C, PRAC1, PRDM1, PRDM14, PRIM1, PRKAR1B, PRKCB, PRKCH, PROCR, PRODH, PROM1, PSG4, PSMB10, PSMB8, PTGR1, PTMA, PTPMT1, PYCR2, RAB17, RAB25, RAB37, RABGGTB, RAC3, RAI14, RAP1GAP2, RARRES2, RASD1, RASL11B, RBM47, RIMKLB, RNASE1, RPF2, RPL39L, RPRML, RRAS2, RRS1, S100A16, SALL4, SCAMP5, SCG5, SCGB3A2, SCNN1A, SEH1L, SEMA4A, SERPINB9, SERPINE1, SHISA2, SIGIRR, SLC16A10, SLC16A9, SLC1A5, SLC30A3, SLC35F2, SLC38A1, SLC38A5, SLC39A14, SLC3A2, SLC50A1, SLC7A10, SLC7A14, SLC7A2, SLC7A3, SLC7A5, SMAD7, SMPDL3B, SNCA, SNX16, SOCS2, SOWAHC, SOX15, SOX17, SOX4, SPINT1, SPINT2, SPP1, SPR, STC2, STOM, STOX2, STX3, STXBP2, SUSD3, SYNGR3, TAGLN2, TAP1, TCEAL2, TCEAL3, TCEAL7, TCEAL9, TERF1, TESC, TFCP2, TIMP4, TLCD1, TM4SF1, TM4SF18, TMBIM1, TMEM216, TMEM63A, TNFRSF8, TNNI3, TPX2, TRIM24, TRIM6, TRIML2, TRPM4, TSPO, TSR1, TTC39B, TTLL12, TUB, TUBA4A, TYSND1, UBAP2, UCK2, UGP2, UNC5A, UPF3B, UPK1A, UPP1, UPRT, USO1, USP44, UTP14A, VENTX, VSNL1, WARS1, WDR35, WDR43, WDR72, WFDC2, WNT3, YBX2, ZBTB3, ZFP82, ZNF165, ZNF197, ZNF232, ZNF239, ZNF320, ZNF398, ZNF502, ZNF518A, ZNF525, ZNF532, ZNF544, ZNF573, ZNF589, ZNF593, ZNF671, ZNF816, ZSCAN10, ZSCAN2

Column: supp_gad.255984.114_Table_S3.xlsx-S3B-Up_Dpy30_KD-Unnamed_1
Caption: Supplemental Material
Genes (430): ABHD8, ABR, ACAD11, ACSS2, ACTA2, ACYP1, ADCY6, ADGRG1, ADGRL2, AGBL5, AKAP7, AKNA, ALCAM, ALPK2, AMOT, AMPH, ANGPTL2, ANKRD1, ANKRD20A1, ANO1, ANTXR1, ANTXR2, APCDD1, APLNR, APPBP2, APPL2, ARHGAP23, ARID5B, ARK2C, ARL2BP, ARL4A, ARL6IP5, ASB3, ASMTL, ATP1A2, ATP2B4, ATP6V1G2, BBS2, BCHE, BGN, BIN1, BNIP3L, BRCC3, BRD9, BTBD17, BTBD3, CA11, CABLES2, CADM1, CALB2, CAP2, CAST, CBX4, CCDC92, CCND1, CCND2, CD248, CD47, CD99L2, CDC42EP4, CDH10, CDH11, CDH6, CDK20, CDK5RAP2, CDK6, CDKN1A, CDKN1C, CDX1, CDX2, CITED2, CKLF, CLCN6, CLDN23, CLIP3, CMTM3, CNKSR3, CNTFR, CNTNAP1, COL13A1, COL1A2, COL2A1, COL3A1, COL5A1, COL9A1, COMMD3, CPE, CPS1, CRABP2, CRIP2, CRTC3, CRYZL1, CSK, CST3, CTDSPL, CUEDC1, CXXC4, CXXC5, CYB5A, CYP1B1, DAB2, DACH1, DACT3, DAG1, DAZL, DCTN3, DDHD2, DDIT4, DENND2A, DENND6B, DERA, DLEC1, DLK1, DLL1, DPYSL4, DUSP6, EFEMP1, EFHC1, EFNB1, EFNB2, EFNB3, EGFLAM, EGR2, EML1, EPB41L5, ERCC1, EVL, F2R, FABP7, FAM107A, FAM120B, FARP1, FBXL2, FGF12, FHOD3, FILIP1, FLNC, FOXC1, FOXJ1, FOXRED2, FRZB, FST, FXYD6, FYN, FYTTD1, FZD2, FZD3, GALC, GALNT16, GAS1, GAS7, GBX2, GGCT, GLIPR2, GNB4, GNG11, GNS, GPR162, GPRC5C, GPSM1, GSTM2, GYG1, GYPC, H1-10, H1-2, H2BC12, HAGH, HES3, HES5, HMGCS1, HNMT, HOXA2, HPS3, HRC, ID2, ID3, IFI27L2, IFI6, IFT74, IGDCC3, IGDCC4, IGFBP2, IGFBP5, IL13RA1, IL1RAPL1, IQCK, IRX2, IRX3, ISLR, ISLR2, ITGA5, JAKMIP2, KCNA5, KCNK12, KIFAP3, KIFC2, KLC1, KLHDC8B, KLHL13, KLHL4, KLHL42, LEF1, LFNG, LHFPL6, LHPP, LIMCH1, LRRC41, LRRN3, LZTR1, MACROH2A1, MAGED1, MALT1, MAP1A, MAP1B, MAP2, MAP3K20, MAPK10, MBNL3, MEIS2, MFAP4, MGAT3, MGMT, MMRN1, MN1, MSRB2, MSX1, MTCP1, MVB12B, MXD4, NAALAD2, NAP1L3, NAV1, NBPF10, NCALD, NCAM1, NCOA1, NCOA6, NDRG1, NDUFAF3, NECAB2, NEFM, NES, NIBAN2, NKAIN2, NKD1, NKX3-2, NLGN1, NLGN4X, NME5, NOTCH3, NR2F1, NR2F2, NRCAM, NRGN, NRXN2, NTM, NYNRIN, OAF, OBI1, ODF2, OPN3, OSCP1, OTOF, PALLD, PAM, PAPLN, PAQR8, PBK, PCDH11X, PDE4D, PDGFRB, PDLIM7, PEX11B, PFKFB4, PHC2, PIK3C2B, PKIA, PLA2G2A, PLAC1, PLCL2, PLEKHG3, PLPP7, PMP22, PNCK, PNMA2, POLR3GL, POU3F2, PPM1F, PRDX2, PRICKLE1, PRR3, PTK7, PTN, PTPN13, PWWP3B, RAB3IP, RAB40B, RAI1, RALGDS, RASSF2, RBM23, RDM1, RFTN2, RGMA, RGS20, RHBDD2, RHBDL3, RHOC, RNF144A, RNFT2, ROR2, RPS23, RSPH4A, RSPO3, RTN1, SAMD3, SASH1, SCARB2, SCD5, SCML1, SCRG1, SDK2, SDSL, SELENOP, SEMA5B, SERP2, SERPINE2, SETBP1, SH3KBP1, SIRPA, SLC16A2, SLC25A23, SLC29A4, SLC2A1, SLC31A1, SLC35F1, SLC41A3, SLC66A2, SLC9A9, SLIT2, SLITRK4, SLITRK5, SMAD3, SMARCA2, SMARCD3, SMYD3, SNAI2, SNCAIP, SOBP, SOX11, SOX3, SOX9, SP5, SP8, SPA17, SPATA31A7, SPATA7, SPRY4, SSBP2, ST6GALNAC5, STMN2, STRA6, STRADA, SUGP2, SULF1, SUN2, TAGLN3, TBXT, TCL1B, TCTN1, TENM4, TFF3, TFPI, TGFBR3, TLE4, TM7SF2, TMEFF2, TMEM106B, TMEM106C, TMEM132B, TMEM170B, TMEM35A, TNC, TNFRSF11B, TNFRSF19, TNS3, TOB1, TP53INP1, TPM2, TRAPPC1, TRIL, TRIM44, TRIM8, TRIOBP, TSPAN18, TSPAN3, TTC3, TTYH1, TTYH3, TWSG1, TXNIP, TYMS, ULK1, UROS, UST, VASH1, VASN, VGLL3, VGLL4, VIM, VPS16, WDR33, WLS, WNK1, WNT3A, WNT5B, WNT8A, ZC2HC1A, ZCCHC12, ZDHHC14, ZEB2, ZFP90, ZIC3, ZNF423, ZNF467, ZNF503, ZNF512, ZNF680, ZNF84, ZSCAN18

Column: supp_gad.255984.114_Table_S6.xlsx-S6D-Primers-Table_S6D_Oligonucleotide_primers_used_for_the_study
Caption: Supplemental Material
Genes (34): CDH1, CDX2, CITED2, CYP3A7, DPY30, DUSP2, EGFLAM, EGR1, EOMES, EPCAM, GAPDH, GSC, HAND1, ID2, IFITM1, KLF10, LEFTY1, MEIS2, MESP1, MYOD1, NAB2, NANOG, NODAL, PAX6, PHC1, SMAD7, SMPDL3B, SOX1, SOX17, SOX18, SOX2, TBX6, VRK1, WNT8A

Column: supp_gad.255984.114_Table_S6.xlsx-S6E-Primary_antibodies-Table_S6E_Primary_antibodies_used_for_the_study
Caption: Supplemental Material
Genes (13): BPTF, DPY30, EOMES, GSC, MED1, NANOG, PAX6, POU5F1, SETD1A, SOX1, SOX17, SOX2, WDR5

Column: supp_gad.255984.114_Table_S5.xlsx-S5B-Up_H3K4me3_DPY30_KD-Unnamed_12
Caption: Supplemental Material
Genes (917): AASDH, ABAT, ABCA1, ACADVL, ACKR3, ACTL6B, ADAMTS7, ADAMTSL1, ADARB2, ADCYAP1, ADGRA1, ADGRB3, ADGRG1, ADGRL2, ADGRL3, ADK, ADPRHL1, AFF3, AGAP1, AGO3, AGR3, AJM1, AKAP13, AKAP4, AKAP6, AKAP7, AKNAD1, AKR1C1, AKT3, ALK, ALKAL2, ALKBH2, ALLC, ALPK2, AMER2, ANGPT1, ANGPTL1, ANK2, ANK3, ANKRD17, ANKRD28, ANKRD6, ANKS1B, ANO4, ANOS1, ANXA1, AP3M2, APC2, ARHGAP12, ARHGAP21, ARHGAP22, ARHGAP23, ARHGEF10, ARHGEF12, ARHGEF26, ARHGEF9, ARID4A, ARID5B, ARK2C, ARL4A, ARL4C, ARX, ASB4, ASCL1, ASXL3, ATF3, ATF7IP, ATIC, ATL1, ATOH8, ATOSA, ATP10B, ATP2C1, ATP6V1H, AZIN1, B3GALT2, B3GNT5, B4GALNT4, BACH2, BBC3, BCAN, BCAS3, BCHE, BCKDHB, BCL2L13, BCOR, BEND2, BHLHE22, BHLHE23, BMF, BMI1, BMP5, BMP6, BMPR1B, BNC2, BOC, BRINP3, BTBD17, BTG2, BTN3A1, C2orf80, C3orf70, C4orf51, CACNB4, CADM1, CADM3, CALCR, CALCRL, CALHM5, CALY, CAMK2N1, CBX8, CCDC182, CCDC71L, CCDC80, CCN2, CDC14B, CDH10, CDH18, CDH19, CDH2, CDH20, CDH6, CDH8, CDK5R1, CDKL5, CDKN1C, CDKN2A, CDKN2AIP, CDKN2C, CDON, CELF2, CELF3, CELSR2, CEMIP2, CEP44, CFAP20, CFAP276, CGB7, CHAT, CHD9, CHMP6, CHN2, CHRNA1, CHRNA4, CHRNA9, CIPC, CKLF-CMTM1, CLASP2, CLCN3, CLCN5, CLIP4, CMKLR2, CNGA3, CNKSR2, CNPY1, CNTFR, CNTN1, CNTN2, CNTN3, CNTN6, CNTNAP3B, CNTRL, COL2A1, COL3A1, COL9A1, CPA2, CPA5, CPEB1, CPEB3, CRB1, CRB2, CREB5, CREM, CRISPLD1, CRMP1, CRYGN, CRYL1, CSMD3, CSRNP3, CTNNA2, CTNND2, CUL7, CWH43, CXCR4, CXXC4, CYP26B1, CYTH1, CYTH3, DAB1, DAB2IP, DARS1, DCC, DCLK2, DCX, DDR1, DDX18, DDX39A, DEGS2, DGKK, DHRS2, DIRAS2, DLG2, DLG3, DLK1, DLL1, DLX1, DLX2, DMD, DMRTA2, DNAJC1, DNAJC12, DOK6, DPYSL2, DPYSL4, DPYSL5, DRD3, DRP2, DTNA, DTX4, DUSP16, DUX4, EBF1, EBF2, EDNRB, EFCC1, EFNB1, EFS, EGLN3, EIPR1, ELAPOR2, ELAVL2, ELAVL3, EMP1, EN1, EN2, ENC1, ENPP2, EPHA3, EPHA4, EPHB1, EPHB3, EPS15, EPS8, ERBB4, ERCC6L, ETS1, EVX2, EYA1, FABP7, FAM110C, FAM181A, FAM47E-STBD1, FAM86B1, FAM89B, FARSB, FAT3, FAT4, FBXW7, FGD3, FGD4, FGF10, FGF14, FGF9, FGFBP3, FIBIN, FLNA, FLRT3, FMN2, FOXD2, FOXD4L4, FOXD4L5, FOXK1, FOXL1, FOXP1, FOXP2, FREM1, FRMD4A, FST, FXYD6-FXYD2, FZD1, FZD10, FZD3, GADD45G, GALM, GALNT17, GALNT5, GAS2L3, GASK1B, GATAD2B, GBX2, GDF6, GDI1, GFRA1, GJA10, GLDC, GLI2, GLI3, GLRA1, GLRA2, GLYATL1, GNG11, GNG2, GPM6A, GPM6B, GPR101, GPR137C, GPR17, GPR173, GPR85, GPSM1, GRAPL, GRB10, GREB1L, GRIA1, GRIA2, GRID1, GRID2, GRIN2D, GRIN3A, GSDMA, GSE1, GSX1, GUCY1A1, HAND2, HDAC9, HES1, HES4, HES5, HEY1, HIVEP2, HMGCS1, HNRNPA1L2, HNRNPUL1, HOXA2, HOXA6, HOXA7, HOXA9, HOXB1, HOXB4, HOXB8, HOXC4, HOXD3, HOXD8, HOXD9, HTR2A, ID4, IDS, IER5L, IFI6, IFIT3, IFNA14, IFNK, IFRD1, IFT74, IGFBP2, IGFBP5, IGFBP7, IGFBPL1, IGFL3, IL17RD, INHBB, INPP4B, INSM1, IQSEC1, IQSEC3, IRF2BPL, IRF7, IRS1, IRS2, IRX2, IRX3, IRX5, ITPRID2, JARID2, JMJD7-PLA2G4B, JOSD2, KANK1, KATNIP, KCNB2, KCNJ6, KCNK10, KCNK2, KCNK5, KCNQ3, KIF16B, KIF1B, KIF26B, KIF5C, KIRREL3, KLF4, KLHDC8A, KLHDC8B, KLHL13, KLHL35, KLHL5, KPNA1, KSR2, L1CAM, LAMA4, LAMP2, LASP1, LCLAT1, LDLRAD4, LFNG, LGI1, LHFPL6, LHX9, LIFR, LIMCH1, LIMK2, LINGO1, LIX1, LMBRD1, LMO1, LMO3, LMX1B, LOC728392, LONRF3, LRATD2, LRCOL1, LRFN5, LRIG1, LRP2, LRRC17, LRRC4, LRRC4B, LRRC4C, LRRC55, LRRN3, LRRTM2, LRRTM3, LRRTM4, LTBP2, MACF1, MAF, MAGEL2, MAP2, MAP6, MAPK10, MAPRE3, MARCHF10, MARCKS, MBNL1, MBNL2, MC4R, MCF2L, MCTS1, MDGA2, MED30, MEGF10, MEGF9, MEIS1, MEIS2, MEST, MGA, MGST2, MID1, MIEN1, MIMS2, MKRN3, MLLT1, MMRN1, MMS22L, MN1, MPZL3, MRTFB, MSX1, MTSS1, MTTP, MTUS1, MTUS2, MXI1, MXRA8, MYO9B, MYT1, MYT1L, NAALAD2, NACAD, NAV2, NBPF15, NCALD, NCAN, NCKAP5, NCOA2, NCOR2, NDN, NDP, NDRG4, NDST4, NDUFS4, NEBL, NEDD9, NEFM, NEK7, NEUROD1, NEUROD4, NFE2L3, NFIA, NFIB, NFIX, NFKBIL1, NHLH1, NHSL1, NKAIN3, NLGN3, NLGN4X, NMNAT2, NOL4, NOTCH3, NOVA1, NOVA2, NPAS3, NPVF, NR2F2, NRCAM, NRG1, NRP1, NRXN1, NRXN2, NRXN3, NSG2, NSRP1, NTM, NTN1, NTRK2, NUDT8, NUP93, NYAP2, OPRK1, OR10G3, OSCP1, OTULINL, P2RY1, PALLD, PALMD, PALS1, PARP11, PAX3, PAX5, PAX6, PAX7, PBX1, PCBP4, PCDH15, PCDH17, PCDH18, PCDH19, PCDH8, PCDH9, PCDHB10, PCDHB11, PCDHB14, PCDHB16, PCDHGC5, PCYT1B, PDE10A, PDE1A, PDE4B, PDE4D, PDE4DIP, PDGFC, PDZRN3, PDZRN4, PEBP1, PGAP1, PGD, PGRMC1, PHACTR3, PHC2, PHF6, PHYHIPL, PID1, PIK3IP1, PIK3R3, PIPOX, PKNOX2, PLCH1, PLCL1, PLCXD1, PLEKHA5, PLEKHA6, PLEKHG1, PLP1, PLXNA2, PLXNA4, PLXNB2, PLXNC1, PMEPA1, PMFBP1, PNLIPRP2, PNMA2, POSTN, POU2F1, POU3F1, POU3F2, POU3F3, POU3F4, POU4F2, POU5F2, POU6F2, PPARGC1A, PPFIBP2, PPIAL4A, PPIAL4D, PPP1R14C, PPP1R21, PRAG1, PRDM12, PRDM8, PRICKLE2, PRKAG2, PRKCZ, PROM1, PRPS1, PRRG4, PRSS56, PRSS8, PRTFDC1, PRTG, PSD3, PTGFRN, PTK2, PTN, PTPRD, PTX3, PUF60, PURG, PWWP3B, PYGO1, QKI, RAB6A, RABGAP1L, RAD51AP2, RAD54L, RADX, RAI1, RALYL, RANBP17, RAPGEF2, RAPGEF5, RASAL2, RASGEF1B, RBFOX2, RBMS3, RCAN1, RENBP, RERE, REV1, RFPL2, RFTN2, RFX2, RFX4, RGMA, RGS12, RGS16, RGS20, RGS3, RGS4, RGS9, RHEB, RHOJ, RIMBP2, RMP64, RND2, RND3, ROBO1, ROBO2, ROPN1, RP1, RPL10, RPRM, RPS6KA3, RTP4, RUBCN, RUFY3, RUFY4, RUNX1, RUSC2, S100B, S1PR1, SAMD11, SASH1, SCEL, SCG2, SCHIP1, SCML1, SCML4, SCN1A, SCN3A, SCRG1, SCRT1, SCRT2, SELENOM, SEMA3C, SEPTIN3, SETBP1, SEZ6, SFRP2, SH2D3C, SH3BP4, SH3RF2, SHC4, SHD, SHROOM3, SIPA1L1, SKIDA1, SKOR1, SLC10A7, SLC18A3, SLC20A2, SLC25A25, SLC25A43, SLC25A53, SLC27A3, SLC28A2, SLC28A3, SLC35A2, SLC35G1, SLC36A4, SLC38A3, SLC45A1, SLC4A4, SLC6A8, SLC7A3, SLC9C1, SLIT1, SLITRK2, SMAD2, SMARCA1, SMARCA2, SMARCD3, SMIM10, SMIM18, SMIM21, SMO, SMOC1, SMPD3, SMPDL3A, SMPX, SNRPN, SNTG1, SNX32, SORBS2, SORCS1, SOSTDC1, SOWAHB, SOX1, SOX11, SOX2, SOX21, SOX3, SOX5, SOX8, SOX9, SPAG6, SPATA13, SPATA31A3, SPIN4, SPRING1, SPRY1, SPRY4, SPSB4, SRGAP3, SRPK2, SRRM3, SRRM4, ST18, ST6GALNAC4, ST8SIA1, ST8SIA4, STAG2, STARD13, STIM2, STK38L, STMN4, STOML3, STOX2, SVOP, SYBU, SYCP2, SYNE1, SYNE2, SYP, SYT11, SYT5, TACC2, TAGLN3, TANC2, TBC1D25, TBL1X, TBX2, TCF12, TCF7L1, TCF7L2, TCIM, TENM2, TERF2IP, TES, TFAP2A, TFAP2B, TFDP2, THOC2, THRA, TLE4, TLR3, TLR4, TMC3, TMCC1, TMCO5A, TMEM100, TMEM121, TMEM132C, TMEM161B, TMEM236, TMEM38B, TMSB4X, TMTC2, TNFRSF19, TNN, TNRC18, TNS3, TOX, TOX3, TP53INP1, TPP1, TPTE, TRDMT1, TREX1, TRIM43, TRIM44, TRIM69, TRIM9, TSPOAP1, TTBK1, TTC7B, TTYH1, TUBA1A, TUBA1C, TXNDC16, TXNIP, TYRP1, UACA, UBALD1, UBASH3B, UBE2QL1, UBIAD1, UBQLN2, UFL1, ULK4, UNC5C, UNCX, UPRT, USP51, USP9X, VAMP3, VANGL2, VAX2, VCAM1, VCX, VCX3A, VEPH1, VEZF1, VGLL4, VPS37B, VPS37D, VRK2, VWC2L, VXN, WDR44, WDR49, WNT5A, WNT7B, WSCD1, XYLT1, ZBED1, ZBTB16, ZBTB18, ZBTB20, ZBTB38, ZC3H12C, ZCCHC12, ZFHX3, ZFP36L1, ZFPM2, ZIC1, ZIC2, ZIC4, ZMAT4, ZNF107, ZNF136, ZNF311, ZNF316, ZNF334, ZNF440, ZNF441, ZNF442, ZNF443, ZNF487, ZNF491, ZNF521, ZNF532, ZNF536, ZNF608, ZNF626, ZNF680, ZNF682, ZNF704, ZNF709, ZNF718, ZNF736, ZNF737, ZNF784, ZNF799, ZNF835, ZNF90, ZNG1E

Column: supp_gad.255984.114_Table_S5.xlsx-S5D-Up_H3K4me3_NANOG_KD-Unnamed_12
Caption: Supplemental Material
Genes (1123): A2ML1, AASDH, ABCC2, ABCC6, ABHD17B, ABL2, ACACA, ACKR3, ACTG1, ACTL7B, ACTR2, ACVR1, ADAM7, ADAMTS12, ADAMTS4, ADCYAP1, ADGRB3, ADGRD1, ADGRG1, ADGRL1, ADGRL2, ADGRL4, ADPRHL1, ADRB3, AFF1, AFF3, AGAP3, AGPAT4, AGTPBP1, AGTR2, AHDC1, AHNAK, AIFM1, AIPL1, AJM1, AKAP13, AKAP7, AKTIP, ALG10, ALPG, ALPK2, ALX4, AMER1, ANGPT2, ANK1, ANK2, ANKRD1, ANKRD17, ANKRD28, ANO4, ANXA1, ANXA2, AP2S1, AP3M2, APLNR, APOBEC1, ARHGAP18, ARHGAP24, ARHGAP28, ARHGAP40, ARHGEF10L, ARHGEF2, ARID4A, ARID5B, ARIH1, ARL13B, ARL4C, ARSA, ARSJ, ARX, ASPNAT, ASPSCR1, ASXL1, ATF7, ATF7IP, ATG9B, ATOH8, ATOSA, ATP11B, ATP1A2, ATP2B2, ATRX, ATXN1, AUTS2, B3GNT8, BACH2, BAG2, BANP, BATF, BCHE, BCL2L1, BCL2L13, BCL9, BCOR, BEND2, BHLHE40, BMF, BMP2, BMP5, BMP7, BMPER, BMPR2, BOC, BSG, BTF3, BTG3, C11orf96, C19orf67, C1QTNF7, C1orf54, C1orf94, C4orf51, C6orf118, CABP1, CACNA1I, CACNA2D2, CADM4, CALCB, CALCRL, CALHM2, CAMK1G, CAND1, CARNMT1, CASP10, CASP8, CASZ1, CATIP, CATSPERZ, CBS, CC2D2A, CCDC177, CCDC80, CCDC91, CCM2L, CCSER2, CD180, CD248, CD44, CDC14C, CDC42EP3, CDC50A, CDCA2, CDH10, CDH6, CDH9, CDIN1, CDK14, CDK5R2, CDK7, CDKN1A, CDKN2AIP, CDON, CDRT15L2, CDX2, CELSR1, CEMIP2, CENPL, CENPN, CENPW, CEP95, CES3, CFL2, CHD7, CHD9, CHN1, CHRNA3, CHST7, CIDEA, CILK1, CIMIP1, CLASP2, CLCN5, CLEC11A, CLEC3A, CLTC, CLTCL1, CLU, CMKLR1, CNMD, CNNM4, CNOT12, CNTNAP3B, CNTNAP4, CNTRL, COBL, COL14A1, COL1A2, COL26A1, COL2A1, COL3A1, COL4A1, COL4A6, COL5A2, COPS7A, COX18, CPA5, CPE, CPED1, CPLX1, CPLX2, CPT1C, CPVL, CRABP1, CRACR2A, CRB2, CREM, CRIP1, CRIP2, CRK, CRLF1, CSRNP3, CSTF2, CSTF2T, CTNND1, CTTNBP2NL, CUL4B, CWF19L2, CX3CL1, CXCL5, CYSTM1, CYTH1, DAAM2, DAB2IP, DACH1, DARS1, DBX1, DDX18, DEFB116, DEFB130A, DEGS2, DENND2B, DENND5B, DEPP1, DGKE, DGLUCY, DHH, DHRS2, DISP1, DLEU7, DLGAP4, DLK1, DLX2, DLX3, DLX4, DMD, DMXL2, DNAAF3, DNAH9, DNAJB4, DNAJC1, DNAJC12, DNAJC15, DNALI1, DR1, DRAXIN, DRC7, DRD3, DRP2, DST, DUOXA2, DUSP14, DUSP22, DYRK3, DYSF, E2F7, EBF1, EBF2, EBLN2, ECE1, ECH1, EDN1, EDNRA, EEF1A1, EEIG1, EFNB1, ELAVL2, EML4, EMP1, EN2, ENG, ENPP2, ENPP7, ENTPD1, ENTREP2, EPB41L1, EPHB3, ERCC6L, ERCC6L2, ERVV-2, ETS1, EVX1, EVX2, F10, F13A1, F2RL1, FABP7, FADS3, FAM107A, FAM110D, FAM133B, FAM13A, FAM13B, FAM171A1, FAM171B, FAM47E-STBD1, FAM9C, FANCC, FANK1, FASTKD1, FAT1, FAT2, FAXDC2, FBP2, FBRSL1, FBXL5, FBXO33, FER, FGD4, FGF12, FGF18, FGF6, FGFR1, FIGN, FIGNL2, FILIP1L, FKBP5, FLRT3, FLT4, FMO4, FMR1, FNIP1, FOXB1, FOXC2, FOXD1, FOXD2, FOXI3, FOXK1, FOXN4, FOXP1, FOXP2, FRAT1, FREY1, FRMD3, FRMPD3, FSTL5, FTL, FYN, FZD2, GADD45A, GALNT17, GALNT9, GASK1B, GBX2, GDF11, GEMIN2, GFRA2, GGA2, GGNBP2, GHDC, GHITM, GIGYF2, GLIS1, GLMN, GLRA1, GLUD1, GLYATL1, GNAS, GNG11, GNG4, GNG7, GNG8, GOLGA2, GOLM1, GPBP1, GPER1, GPR12, GPR20, GPR32, GPT, GPT2, GRAPL, GRB10, GREB1L, GRHL3, GRIPAP1, GSAP, GSE1, GSN, GSTA3, GSX1, GULP1, GZMH, HAAO, HAPSTR1, HAT1, HAUS7, HCN2, HCN4, HCRTR2, HDAC4, HELZ, HERC1, HERC4, HES1, HESX1, HEY1, HHIPL2, HIBADH, HIF1AN, HINT1, HIVEP2, HLA-DMA, HLA-DMB, HMGB3, HMOX2, HMX1, HNMT, HNRNPR, HOXA11, HOXA2, HOXB13, HOXB2, HOXB3, HOXB4, HOXB7, HOXB8, HOXB9, HOXC4, HOXC5, HOXC6, HOXC8, HOXC9, HOXD3, HOXD8, HOXD9, HP1BP3, HPDL, HS3ST4, HSD17B11, HTATSF1, HTR1A, HTR1B, HUNK, ICE2, ID1, ID4, IDI1, IFI6, IFRD1, IGF2, IGLL1, IGSF9B, IKZF2, IKZF4, ILDR2, ILRUN, INHBA, INO80C, INPP4B, INSC, INSRR, INSYN2B, IP6K3, IPCEF1, IPO7, IQSEC2, IQSEC3, IRF2, IRF2BP2, IRS1, IRX2, ISG15, ITGA7, ITGA8, ITGB1, JAG1, JAKMIP3, JPH2, JPH4, KANK1, KANSL1L, KATNIP, KBTBD3, KBTBD8, KCMF1, KCNA6, KCNC3, KCNE1, KCNH2, KCNK10, KCNN3, KCNQ3, KCTD1, KCTD16, KDM6A, KDM6B, KEL, KIAA1586, KLF11, KLHDC7A, KLHL4, KLHL5, L1CAM, LAMP5, LASP1, LCLAT1, LCTL, LDHD, LDLRAD4, LEF1, LFNG, LGALS1, LHFPL6, LHX1, LHX2, LHX5, LIME1, LIMK2, LIN28A, LINGO1, LINGO2, LIPH, LIX1, LMOD2, LMOD3, LMX1B, LONRF3, LPAR4, LPAR6, LPCAT3, LRIF1, LRRC4, LRRC42, LRRC63, LRRC75A, LRRN3, LRTOMT, LUC7L, LUC7L2, LYN, LYZL1, MACF1, MACROD1, MACROD2, MAEA, MAFA, MAGT1, MAN1A2, MAP1A, MAP2, MAP2K2, MAP2K6, MAP3K11, MAP3K7, MAPK10, MAST4, MBIP, MBNL2, MCC, MCF2L, MCTP1, MECOM, MED13L, MEF2A, MEIS2, METTL2B, MGARP, MIA2, MID1, MN1, MRO, MRPL35, MRTFB, MSL3, MSX1, MSX2, MTMR11, MTUS1, MUC21, MUSTN1, MVP, MXRA8, MYLIP, MYO18A, MYO1D, MYT1, NAALAD2, NCALD, NCAPD2, NCKAP1, NCKAP5, NDST4, NEDD4L, NEDD9, NES, NEUROG3, NFAM1, NFASC, NFATC1, NFKBIZ, NHLH2, NHSL1, NID1, NIPA2, NKD1, NKX6-1, NKX6-2, NLGN3, NLK, NMBR, NMI, NMNAT2, NOG, NOMO1, NOTUM, NPY4R, NR1D1, NR2F1, NR2F2, NR4A1, NRG3, NRXN3, NT5C2, NTM, NTRK3, NUDT12, NUP93, NXPH2, NYX, ODAPH, ODF1, ODF4, OIP5, OPCML, OR13H1, OR4K2, OR4N4, OTOF, OTX2, OXR1, P2RX6, P2RX7, PABPC3, PALLD, PALM2AKAP2, PAPPA, PARD3, PARD6B, PASD1, PAX1, PAX2, PAX3, PAX7, PCCA, PCDH1, PCDH10, PCDH11X, PCDH9, PCDHGB7, PCOLCE, PCTP, PDCD6IP, PDCL, PDE4A, PDE4D, PDGFRB, PDHB, PEAR1, PEBP1, PERM1, PFDN1, PGF, PGRMC1, PHC2, PHF14, PHF6, PI4KB, PIAS1, PIEZO2, PIK3C2A, PIM1, PIPOX, PITPNA, PKDCC, PKIB, PKNOX2, PLA2G2A, PLAT, PLCD4, PLCH1, PLCXD3, PLD1, PLEKHA4, PLK2, PLP1, PLS3, PLTP, PNP, POGLUT3, POLD1, POLR2A, POTEG, POTEM, POU2F1, POU3F3, POU6F2, PPARD, PPIAL4D, PPM1B, PPM1L, PPME1, PPP1R12C, PPP1R18, PPP1R36, PRC1, PRDM12, PRELP, PREX1, PRICKLE1, PRICKLE2, PRKAG2, PRKAR1B, PRKAR2A, PRKCA, PRKCZ, PRKG1, PRMT2IP, PRPF38B, PRRG1, PRRT1, PRRT2, PRRX2, PRTG, PSAT1, PSD3, PSMB10, PSRC1, PTBP1, PTCHD1, PTH1R, PTH2, PTK2, PTMS, PTPN14, PTPRM, PWWP3B, PXDC1, PXDN, QRFPR, RAB11FIP4, RAB12, RAB23, RAB4A, RABGAP1L, RACGAP1, RALGPS2, RANBP17, RASAL2, RASSF9, RBFOX1, RBM15, RBMS3, RCAN1, RCOR3, RDX, REEP3, REEP4, RERE, RETREG1, REV3L, RFLNA, RFPL2, RFTN2, RGMA, RGS12, RGS3, RGS5, RHOJ, RIOK2, RIOK3, RLIM, RMP64, RNASE1, RNASEH1, RNASEL, RND1, RNF130, RNF43, ROPN1L, RP1, RPH3A, RPH3AL, RPL11, RPS6KA2, RPUSD4, RRAGC, RSPH10B, RTN2, RTN4RL1, RUFY3, RUFY4, RUMY2, RUMY3, RUNX2, RUNX3, S100A16, S100A4, SAFB, SARAF, SASH1, SAXO4, SCAND3, SCARA5, SCART1, SCHIP1, SCML2, SCML4, SCRG1, SDHAF2, SDR16C5, SDSL, SEC14L1, SEC16B, SEC61A1, SELENOP, SEMA3B, SEMA3C, SEMA3E, SEMA7A, SENP6, SEPTIN9, SERINC1, SERPINE1, SERPINF1, SERPING1, SERTAD2, SETD4, SFMBT2, SH2D1A, SH3BGR, SH3BP4, SH3KBP1, SHB, SHC4, SIPA1L2, SIPA1L3, SIX2, SIX3, SKIDA1, SKIL, SKOR1, SLC12A9, SLC15A5, SLC16A4, SLC22A31, SLC25A43, SLC2A12, SLC2A14, SLC2A3, SLC36A4, SLC38A4, SLC46A3, SLC68A1, SLC6A4, SLC7A11, SLC7A4, SLC9A1, SLIT1, SLITRK5, SLITRK6, SMAD7, SMARCC1, SMIM19, SMPX, SMTNL2, SMURF2, SNAI1, SNAI2, SNX15, SNX24, SORBS2, SORCS1, SOWAHC, SOWAHD, SOX10, SOX11, SOX18, SOX2, SOX5, SP3, SP6, SPACA1, SPARC, SPATA31A3, SPATS1, SPECC1L, SPESP1, SPICE1, SPIN4, SPRED2, SPRING1, SPRY4, SPTLC3, SRGAP3, SRPK2, SRRM4, SSBP3, SSTR1, SSU72, ST3GAL4, ST6GALNAC5, ST6GALNAC6, STARD8, STAT6, STC2, STING1, STK17B, STK38L, STMN2, STOM, STON2, STOX2, STRA6, STX16, STX18, STX8, STXBP6, SULT1A1, SULT1C4, SUPT4H1, SVEP1, SVIL, SVIP, SWAP70, SYNE2, SYNGAP1, SYNPO, TACC2, TAF1B, TANC1, TBC1D22A, TBL1X, TBX2, TBX3, TCEAL9, TCERG1L, TCF12, TDRP, TEDC1, TEK, TENT5B, TEX44, TFAP2A, TFAP2B, TFAP2C, TFPI, TGS1, THUMPD2, TIAM2, TIGD6, TINCR, TKFC, TLR3, TLR4, TLX1, TMC2, TMEM100, TMEM119, TMEM131L, TMEM132C, TMEM150C, TMEM17, TMEM174, TMEM175, TMEM177, TMEM248, TMEM45B, TMEM64, TMEM68, TMEM87A, TMEM91, TMEM98, TMPRSS11B, TNFAIP6, TNFRSF11B, TNFRSF19, TNFRSF1B, TNK1, TNK2, TNNT1, TNR, TNRC18, TNS3, TOR4A, TP53I11, TPTE, TRA2A, TRABD2B, TRAK1, TRAM2, TRANK1, TRIL, TRIM29, TRIM34, TRIM71, TRIO, TRIP13, TRPV3, TSC22D2, TSPAN9, TTC1, TTC17, TTC29, TTYH2, TUBB2A, TUBG2, TXNIP, UBA5, UBASH3B, UBE2E1, UBE2E3, UBIAD1, UBR3, UCP2, UNC5CL, UNC5D, UNCX, UNG, UPF2, UPRT, UQCRH, UQCRHL, USP11, USP28, USP3, USP32, USP33, USP45, USP54, UTRN, UVRAG, VAMP7, VANGL2, VAX2, VCL, VCPIP1, VPS35, VPS37B, VPS53, WAPL, WBP1L, WDFY3, WDR26, WDR45B, WDR76, WFDC1, WFIKKN1, WHRN, WNT3, WNT8A, WTIP, XKR4, XYLT1, ZAR1, ZBED5, ZBTB16, ZBTB20, ZC3H15, ZCCHC12, ZCCHC14, ZDBF2, ZDHHC11, ZDHHC3, ZFHX2, ZIC3, ZNF106, ZNF124, ZNF141, ZNF20, ZNF273, ZNF280A, ZNF292, ZNF343, ZNF345, ZNF354B, ZNF385A, ZNF415, ZNF423, ZNF432, ZNF436, ZNF440, ZNF441, ZNF443, ZNF454, ZNF493, ZNF507, ZNF527, ZNF548, ZNF565, ZNF568, ZNF573, ZNF585A, ZNF596, ZNF600, ZNF616, ZNF648, ZNF680, ZNF701, ZNF705D, ZNF709, ZNF71, ZNF718, ZNF765, ZNF799, ZNF808, ZNF835, ZNF836, ZNF875, ZNF90, ZNG1B, ZNG1E, ZNRF3, ZSWIM2
